Paper: PMC12105724
Gene lists read by software from the paper's tables and supplementary files (Rummagene). Names were converted to human gene symbols, whatever the organism studied; row order is not kept.

Column: BLOOD_BLD-2024-026027-mmc2.xlsx-20241105_n_213_CIMP_DEG_data_cl-Unnamed_1
Genes (212): LRRC2, TRIB1, PTPRK, C14orf39, CD200, SLC29A4, LTB, NKD2, MME, CREB3L3, ZDBF2, PLEKHA1, PTPRG, PTPRN2, USP46, NSG1, RGPD3, GLB1L3, FCN1, CCDC141, OR3A2, RFX8, NEIL2, NKX3-2, CHI3L2, ELOVL4, DPEP1, ARHGAP32, SLC18A2, SIX6, CLDN5, KIAA0408, SORBS3, RGCC, MOCS1, TRIO, S1PR3, PYHIN1, IER3, SOBP, ZNF423, WDR35, SEMA4A, HS3ST4, NBPF26, PTPN14, SMPD3, CCND2, CD69, NBPF3, CPXM1, TMEM106B, GOLGA8O, PRR5L, NKX3-1, TNFRSF4, TASP1, LZTFL1, RHOB, MSR1, H2AC25, IGLL1, LILRA5, DNAJC15, CNN2, KLF4, PLIN2, CNN3, FSTL1, NECTIN2, ALDH1A2, CTSH, FBLN2, NPDC1, ZNF626, TRIM71, ALDOC, HPGD, PLEKHG4, OBSL1, IFI30, SLC44A1, TMEM132D, COTL1, PDCD1, CDIP1, PTGER4, PLAU, RHEX, MFHAS1, ZNF354C, IL32, DMBT1, IFITM2, MSRB3, RIPK4, CD68, TRIM59, GBP5, SCN3A, NOTCH2, SDR42E1, AIF1L, NEFL, SLC35G1, RTKN2, CRIP1, EPHX2, MARCKS, HKDC1, FA2H, MAN1A1, GCNT4, AKR1C3, MTCL3, IFITM1, ZNF595, SERPINA1, PCDHB15, APBA2, GOLGA8N, PLEKHG4B, CAVIN1, WDR41, ZNF704, PLCB4, PMAIP1, GJC1, GDF10, RORB, ATRNL1, CR2, MAML3, TMEM26, MDFI, SLFN5, HRNR, CFH, DCHS1, ANXA5, H2BC26, BEND4, ARRDC4, GCHFR, FAT1, ATP9A, PREX2, GOLGA8R, GALNT1, SKAP1, EMID1, MTURN, VIPR2, MYO18B, CXADR, GAB1, CCR9, CLCA1, VCAN, FLRT3, SHISA2, ITGAL, PLK2, TFAP2C, CD1A, TLX3, NT5DC2, RAP1GAP2, LRATD2, IRX3, HDHD5, DEPTOR, IFI27L2, KAZN, IGFBP5, SLAMF6, JAKMIP1, FAM110C, ADGRG1, DUSP23, EIF5A2, ATP6V0A4, PRKCA, LAMP3, RORC, GLT1D1, CR1, NDFIP2, COL6A2, THEMIS, SCGB3A1, FAM124B, TAL1, RAB34, TSPYL5, AUTS2, NDN, TXK, NFIX, PCDH10, SETBP1, NIPAL2, PDE6G, H4C6, DTX1, PLXND1, SLC6A20, CD2, GXYLT2, TTN, CCDC112, GLB1L2
